Gene lists read by software from the paper's tables and supplementary files (Rummagene). Names were converted to human gene symbols, whatever the organism studied; row order is not kept.

Genes (10): ATP5PF, F10, F11, F12, F2, F3, F5, F7, F8, F9
Column: ijn-18-1631.nxml--F
Caption: to 2.5%w/v were tested and optimized to obtain optimal AST-NLC formulation (as shown in **Table 1**)  Formulation Parameters and Characterization of Different AST–NLC FormulationsF1F2F3F4F5F6F7F8F9F10F11F12F13F14

Paper: PMC10069509
